Paper: PMC9846740
Gene lists read by software from the paper's tables and supplementary files (Rummagene). Names were converted to human gene symbols, whatever the organism studied; row order is not kept.

Column: DataSheet_1.xlsx-Supplementary_Table_1-Unnamed_1
Caption: patients. The list of mutated tumour-related genes in each disease group is presented in **Supplementary Table 1. A**  Click here for additional data file
Genes (15): ABI1, ARID1A, ASPSCR1, ATF1, BCORL1, BRD4, BTK, CACNA1D, CALR, CBLC, CCNE1, CD74, CLTCL1, CNTRL, COL2A1

Column: DataSheet_1.xlsx-Supplementary_Table_1-Unnamed_2
Caption: patients. The list of mutated tumour-related genes in each disease group is presented in **Supplementary Table 1. A**  Click here for additional data file
Genes (15): CREB3L1, EPS15, ESR1, FES, GRIN2A, HLA-A, ITK, KAT6A, KCNJ5, KEAP1, KIT, KLK2, KMT2A, KMT2D, KTN1

Column: DataSheet_1.xlsx-Supplementary_Table_1-Unnamed_3
Caption: patients. The list of mutated tumour-related genes in each disease group is presented in **Supplementary Table 1. A**  Click here for additional data file
Genes (15): LCP1, LEF1, LYL1, MALT1, MECOM, MITF, MSH6, MSN, MYOD1, NCOA2, NFIB, NRAS, PDGFRB, PML, PMS1

Column: DataSheet_1.xlsx-Supplementary_Table_1-Unnamed_4
Caption: patients. The list of mutated tumour-related genes in each disease group is presented in **Supplementary Table 1. A**  Click here for additional data file
Genes (15): PMS2, PTPRT, RARA, RPN1, SIX1, SNX29, SPOP, STRN, TCF12, TCF3, TMPRSS2, TNFAIP3, XPC, ZNF331, ZNRF3

Column: DataSheet_1.xlsx-Supplementary_Table_1-Unnamed_5
Caption: patients. The list of mutated tumour-related genes in each disease group is presented in **Supplementary Table 1. A**  Click here for additional data file
Genes (15): AFF4, APC, ARAF, BCL7A, BCL9L, BMPR1A, CDH1, CDKN1B, CHD2, COL1A1, DDR2, DEK, DROSHA, EGFR, ELL

Column: DataSheet_1.xlsx-Supplementary_Table_1-Unnamed_6
Caption: patients. The list of mutated tumour-related genes in each disease group is presented in **Supplementary Table 1. A**  Click here for additional data file
Genes (15): EPHA3, ERBB3, ETV6, FAT4, FLT3, FLT4, FOXP1, GOPC, JUN, KIF5B, LASP1, LMNA, LRIG3, MLLT10, MTOR

Column: DataSheet_1.xlsx-Supplementary_Table_1-Unnamed_7
Caption: patients. The list of mutated tumour-related genes in each disease group is presented in **Supplementary Table 1. A**  Click here for additional data file
Genes (15): MUTYH, NCOA4, NF2, NSD1, NTHL1, NTRK1, PAX7, PDGFB, PHOX2B, POLE, POT1, PRDM1, PREX2, RNF43, RPL10

Column: DataSheet_1.xlsx-Supplementary_Table_1-Unnamed_8
Caption: patients. The list of mutated tumour-related genes in each disease group is presented in **Supplementary Table 1. A**  Click here for additional data file
Genes (8): RUNX1, SGK1, SLC45A3, STAT6, TMEM127, TRRAP, TSC1, WWTR1

Column: DataSheet_1.xlsx-Supplementary_Table_1-Unnamed_9
Caption: patients. The list of mutated tumour-related genes in each disease group is presented in **Supplementary Table 1. A**  Click here for additional data file
Genes (15): ABL2, ARID2, ARNT, ATM, ATRX, BCL11B, BLM, CBFA2T3, CD28, EP300, ERCC5, FANCF, FGFR4, FOXO4, GPC3

Column: DataSheet_1.xlsx-Supplementary_Table_1-Unnamed_10
Caption: patients. The list of mutated tumour-related genes in each disease group is presented in **Supplementary Table 1. A**  Click here for additional data file
Genes (15): HOXC13, HOXD13, IDH1, IL2, LCK, MLH1, NFKB2, NFKBIE, NRG1, PLCG1, PPFIBP1, PTPRB, RBM15, SFPQ, SMO

Column: DataSheet_1.xlsx-Supplementary_Table_1-Unnamed_11
Caption: patients. The list of mutated tumour-related genes in each disease group is presented in **Supplementary Table 1. A**  Click here for additional data file
Genes (7): STAT5B, STIL, TAL1, TBX3, TCEA1, TET1, TSC2

Column: DataSheet_1.xlsx-Supplementary_Table_1-Unnamed_12
Caption: patients. The list of mutated tumour-related genes in each disease group is presented in **Supplementary Table 1. A**  Click here for additional data file
Genes (15): ACSL3, ACVR2A, ARHGEF12, ATR, CIITA, CREB3L2, CREBBP, ECT2L, ELN, ERC1, ERCC4, FANCA, FANCE, FANCG, FGFR1

Column: DataSheet_1.xlsx-Supplementary_Table_1-Unnamed_13
Caption: patients. The list of mutated tumour-related genes in each disease group is presented in **Supplementary Table 1. A**  Click here for additional data file
Genes (15): FGFR3, HIF1A, IL7R, IRS4, MSH2, NBN, NIN, NUP214, PAX5, PDGFRA, PRDM16, PTCH1, RANBP2, REL, ROS1

Column: DataSheet_1.xlsx-Supplementary_Table_1-Unnamed_14
Caption: patients. The list of mutated tumour-related genes in each disease group is presented in **Supplementary Table 1. A**  Click here for additional data file
Genes (5): SETBP1, SH2B3, SS18L1, TRAF7, XPA

Column: DataSheet_1.xlsx-Supplementary_Table_1-Unnamed_15
Caption: patients. The list of mutated tumour-related genes in each disease group is presented in **Supplementary Table 1. A**  Click here for additional data file
Genes (15): AMER1, ASXL2, BCL9, CNOT3, MPL, MYH11, MYH9, MYO5A, NACA, NCOR2, PALB2, POLD1, PPM1D, PTPRC, RET

Column: DataSheet_1.xlsx-Supplementary_Table_1-Unnamed_17
Caption: patients. The list of mutated tumour-related genes in each disease group is presented in **Supplementary Table 1. A**  Click here for additional data file
Genes (15): ARID1B, BRAF, BRIP1, CAMTA1, CARD11, DCTN1, GNAS, GOLGA5, HIP1, HOXA11, KAT6B, NCOR1, NUTM1, PER1, PTK6

Column: DataSheet_1.xlsx-Supplementary_Table_1-Unnamed_18
Caption: patients. The list of mutated tumour-related genes in each disease group is presented in **Supplementary Table 1. A**  Click here for additional data file
Genes (5): RAD51B, RECQL4, SDHAF2, TPR, ZRSR2

Column: DataSheet_1.xlsx-Supplementary_Table_1-Unnamed_19
Caption: patients. The list of mutated tumour-related genes in each disease group is presented in **Supplementary Table 1. A**  Click here for additional data file
Genes (15): AFF1, ALK, AR, ASXL1, AXIN2, BRCA2, CBL, CIC, CLIP1, FANCD2, FAT1, GLI1, HSP90AB1, JAK2, KMT2C

Column: DataSheet_1.xlsx-Supplementary_Table_1-Unnamed_20
Caption: patients. The list of mutated tumour-related genes in each disease group is presented in **Supplementary Table 1. A**  Click here for additional data file
Genes (15): LATS2, LRP1B, MLLT6, NOTCH1, NOTCH2, NUMA1, PCM1, PDE4DIP, POLQ, PTPN13, RNF213, SALL4, SETD1B, SETDB1, SPEN

Column: DataSheet_1.xlsx-Supplementary_Table_1-Unnamed_21
Caption: patients. The list of mutated tumour-related genes in each disease group is presented in **Supplementary Table 1. A**  Click here for additional data file
Genes (6): STK11, TET2, TRIP11, USP6, USP8, ZFHX3

Column: DataSheet_1.xlsx-Supplemetary_Table_2-Supplementary_Table_2_A_total_of_108_single_nucleotide_variants_were_identified_in_multiple_subjects
Caption: patients. The list of mutated tumour-related genes in each disease group is presented in **Supplementary Table 1. A**  Click here for additional data file
Genes (60): ACVR2A, AFF1, ALK, AMER1, AR, ARID1B, ATR, AXIN2, BRAF, BRCA2, CARD11, CBL, CBLC, CCNE1, CIC, CIITA, CLIP1, CLTCL1, CREBBP, DCTN1, ELN, FANCG, FAT1, GLI1, GOLGA5, HIF1A, HIP1, HLA-A, HSP90AB1, IRS4, JAK2, KMT2C, LRP1B, MALT1, MLLT6, MPL, MYH11, NACA, NCOR1, NOTCH1, NOTCH2, NUP214, PAX5, PCM1, PDE4DIP, PDGFRA, POLQ, PPM1D, PTPN13, PTPRC, SALL4, SETDB1, SPEN, STK11, STRN, TERT, TET2, TRIP11, TRRAP, USP6
